Paper: PMC7414858 (part 3 of 15)
Gene lists read by software from the paper's tables and supplementary files (Rummagene). Names were converted to human gene symbols, whatever the organism studied; row order is not kept.

Column: 41467_2020_17405_MOESM8_ESM.xlsx-BM22_eGenes-Table_of_BM22_eGene_results_with_each_line_being_a_gene_and_its_most_significant_eQTL; 41467_2020_17405_MOESM8_ESM.xlsx-BM22_eGenes_forNetwork-Table_containing_the_BM22_eGenes_that_were_included_in_the_BNs
Caption: additional brain regions in the MSBB dataset, the superior temporal gyrus (BM22, Supplementary Data **5**)  Supplementary Data 5
Genes (2271): AADAT, AARS2, AASDH, ABCA10, ABCA6, ABCA8, ABCC3, ABCC6, ABCC8, ABCD3, ABCF3, ABCG5, ABHD12, ABI3BP, ABL2, ABLIM3, ACAD8, ACADS, ACADVL, ACBD7, ACCS, ACKR4, ACMSD, ACOT1, ACOT11, ACOT2, ACOT8, ACP6, ACSF2, ACSL5, ACSM4, ACSS3, ACTL6A, ACTN2, ACTR10, ACTR8, ACVR2A, ADA2, ADAD2, ADAM15, ADAM17, ADAM21, ADAM32, ADAMTS13, ADAMTS14, ADAMTS18, ADAMTS20, ADAMTS3, ADAMTS8, ADAMTSL4, ADAR, ADAT1, ADCK2, ADCY10, ADCY3, ADGRB3, ADGRE2, ADGRE5, ADGRV1, ADH5, ADI1, ADM, ADORA2B, ADPRH, ADPRM, ADSS1, AEBP1, AFDN, AFG2A, AFG2B, AGA, AGAP9, AGL, AGMAT, AGRN, AGTRAP, AHCYL2, AHI1, AHRR, AIF1L, AIFM2, AIFM3, AIMP2, AIRIM, AK7, AK9, AKAP3, AKAP8, AKR1C2, AKR1C3, AKR1E2, AKR7A3, AKTIP, ALAD, ALDH16A1, ALDH2, ALDH4A1, ALDH5A1, ALDH7A1, ALDH8A1, ALDH9A1, ALDOB, ALG6, ALG8, ALKAL2, ALKBH3, ALKBH6, ALKBH8, ALMS1, ALOX12, ALS2, AMACR, AMH, AMIGO3, AMT, ANAPC13, ANAPC4, ANAPC7, ANKDD1A, ANKDD1B, ANKMY2, ANKRA2, ANKRD18B, ANKRD27, ANKRD36, ANKRD36B, ANKRD42, ANKRD45, ANKRD53, ANKRD62, ANKRD65, ANKRD9, ANKS1A, ANO2, ANO4, ANO5, ANXA11, AOAH, AP1G1, AP1M1, AP2A2, AP2B1, AP3S2, AP4E1, APIP, APOBEC3G, APOL4, AQP3, AR, AREL1, ARFGAP3, ARHGAP9, ARHGEF10, ARHGEF12, ARHGEF19, ARHGEF39, ARHGEF4, ARL14EP, ARL16, ARL17A, ARL17B, ARL6IP5, ARL6IP6, ARNT, ARPC2, ARPC5L, ARPIN-AP3S2, ARRDC4, ARSA, ARSB, ART3, ART4, AS3MT, ASAP1, ASAP2, ASB13, ASB8, ASCC2, ASCL5, ASNSD1, ASRGL1, ATAD3B, ATAD3C, ATAD5, ATF4, ATF7IP2, ATG12, ATIC, ATL3, ATP1A4, ATP23, ATP5F1C, ATP5MC1, ATP5MC2, ATP5MC3, ATP6V0E2, ATP6V1B1, ATP7B, ATP8B4, ATP9B, ATRAID, AXDND1, B3GALNT2, B3GLCT, B4GALNT4, B4GALT4, BAIAP3, BAMBI, BARD1, BATF3, BBS2, BBS7, BBS9, BCL11B, BCL2L13, BCL2L14, BCL7A, BCLAF3, BCO2, BDH2, BEND6, BHMT, BICC1, BICDL1, BID, BIN1, BKGD, BLTP1, BLTP3A, BMS1, BORCS5, BORCS7, BPHL, BRD3, BRWD1, BSPRY, BTBD1, BTN3A2, BTNL9, BUD13, C10orf105, C15orf40, C16orf95, C18orf54, C19orf18, C1QBP, C1QTNF3, C1QTNF6, C1QTNF7, C1orf159, C1orf174, C20orf203, C21orf91, C22orf39, C2orf80, C2orf92, C4orf33, C6orf120, C8orf33, C9orf85, CA1, CA12, CA3, CAB39L, CABCOCO1, CABYR, CAMLG, CANX, CAPG, CAPRIN2, CARD8, CARD9, CARF, CARS2, CASP7, CASP8, CASP9, CASQ1, CAST, CAT, CATSPER2, CATSPERB, CAV2, CBLN3, CBR1, CBR3, CC2D2A, CCDC102B, CCDC107, CCDC110, CCDC122, CCDC13, CCDC137, CCDC141, CCDC142, CCDC144A, CCDC146, CCDC15, CCDC158, CCDC160, CCDC167, CCDC169, CCDC169-SOHLH2, CCDC170, CCDC171, CCDC174, CCDC18, CCDC186, CCDC190, CCDC25, CCDC32, CCDC38, CCDC40, CCDC57, CCDC66, CCDC7, CCDC74A, CCDC74B, CCDC77, CCDC78, CCDC81, CCDC82, CCDC88B, CCDC90B, CCDC91, CCNB1IP1, CCNF, CCNT2, CCP110, CCSER2, CCT6B, CCT8, CCZ1B, CD151, CD177, CD27, CD38, CD46, CD6, CD81, CD82, CD83, CDC16, CDC26, CDC37L1, CDCA8, CDH23, CDHR1, CDK10, CDK11A, CDK5RAP2, CDK5RAP3, CDKAL1, CDKN1A, CDKN2B, CDON, CDRT4, CDYL, CEBPZ, CENPC, CENPE, CENPK, CENPO, CENPP, CENPQ, CENPV, CENPX, CEP192, CEP44, CEP57, CEP63, CERS3, CERS5, CES1, CFAP100, CFAP157, CFAP210, CFAP251, CFAP263, CFAP410, CFAP53, CFAP61, CFAP69, CFAP70, CFAP97, CHAD, CHAF1A, CHCHD2, CHD6, CHDH, CHGB, CHKB, CHL1, CHLSN, CHMP3, CHMP4A, CHPT1, CHRM5, CHRNA1, CHRNA5, CHRNB2, CHST10, CHST3, CHURC1, CIAO3, CIB1, CIB2, CILK1, CIMIP5, CISD1, CKAP2, CKMT2, CKS2, CLBA1, CLCC1, CLDN15, CLDN18, CLDN4, CLEC18A, CLEC2L, CLGN, CLHC1, CLTCL1, CLUL1, CNDP1, CNDP2, CNGA4, CNIH1, CNIH2, CNKSR1, CNOT12, CNOT9, CNPPD1, CNTRL, COA1, COA6, COA7, COA8, COG4, COL16A1, COL18A1, COL23A1, COL24A1, COL28A1, COL5A3, COL6A1, COL6A2, COLEC11, COMMD2, COMMD4, COP1, COPE, COPS2, COQ5, COQ9, CORO7, CORO7-PAM16, COX10, COX6B1, CPAP, CPB2, CPLANE1, CPNE1, CPS1, CPSF1, CPT1B, CPVL, CR1, CRABP1, CRACDL, CRADD, CRCP, CRELD1, CRIPTO, CRISPLD1, CRLS1, CROCC, CRTAP, CRYBG3, CRYZ, CSDC2, CSGALNACT1, CSGALNACT2, CSPG5, CSTF2T, CTHRC1, CTNS, CTSB, CTSH, CTSK, CTSO, CTXND1, CUBN, CUL9, CWF19L1, CYB561, CYB5A, CYB5R3, CYBC1, CYBRD1, CYP17A1, CYP2D6, CYP2E1, CYP2R1, CYP4B1, CYP4F12, CYP4F3, CYP4V2, CYP7B1, CYSTM1, DAAM1, DAB1, DAD1, DAPK1, DAW1, DBF4B, DCAF13, DCAKD, DCDC1, DCLK2, DCTN5, DDB2, DDO, DDX11, DDX18, DDX20, DDX31, DDX51, DDX55, DDX60L, DECR2, DEMA1, DENND5A, DENND5B, DEPTOR, DERA, DFFB, DGAT1, DGCR2, DGCR6, DGCR6L, DGKQ, DHFR, DHODH, DHRS1, DHRS4, DHRS4L2, DHX35, DHX38, DIS3L, DLD, DLG5, DMAC2, DMGDH, DMRTC1B, DMTF1, DNA2, DNAAF19, DNAAF9, DNAH1, DNAH10, DNAH11, DNAH7, DNAH9, DNAJB4, DNAJB7, DNAJC15, DNAJC18, DNAJC28, DNALI1, DNASE1L1, DNLZ, DNMBP, DNTTIP1, DNTTIP2, DOHH, DOK7, DPH1, DPM2, DPP7, DPY19L2, DPYSL4, DPYSL5, DR1, DRAM2, DRC11, DRC2, DRC3, DRC4, DRC8, DRC9, DRICH1, DSC1, DSCC1, DSE, DSEL, DUS3L, DYNC2I1, DYNC2LI1, DYNLT1, DZIP1L, E2F1, EAPP, EBF3, EBNA1BP2, EBPL, ECE2, ECHDC3, ECI2, ECM2, ECPAS, ECT2L, EEF1AKMT2, EEF1AKMT3, EEF2K, EEFSEC, EFCAB11, EFCAB13, EFCAB5, EFCAB6, EFCAB7, EFHB, EFR3A, EIF1AX, EIF2AK1, EIF2AK4, EIF2B2, EIF2B3, EIF3C, EIF3CL, EIF3E, EIF4E, ELAC2, ELOB, ELOVL5, ELP1, ELP3, EMB, EMC1, EMC2, EML4, EML6, ENDOG, ENGASE, ENO4, EPB41L5, EPCAM, EPDR1, EPG5, EPHA10, EPHX2, EPN3, EPS8L2, ERAP1, ERAP2, ERC2, ERCC3, ERCC5, ERCC6, ERGIC3, ERICH1, ERMAP, ERO1B, ERV3-1, ESCO1, ESD, ESYT2, ETFDH, ETFRF1, EXO5, EXOC3, EXOSC10, EXOSC6, EXT2, EYA1, EYA4, F11R, FAAH, FAHD1, FAHD2B, FAIM, FAM114A2, FAM120B, FAM131C, FAM149A, FAM153A, FAM162A, FAM180B, FAM184B, FAM187A, FAM194C, FAM204A, FAM221A, FAM227A, FAM228A, FAM228B, FAM229B, FAM47E, FAM81B, FAM86B1, FARP2, FARS2, FAS, FASTKD4, FAT2, FBH1, FBLL1, FBLN1, FBLN7, FBN2, FBXL4, FBXO7, FCGR2B, FCGRT, FCRLB, FDXR, FGD4, FHL2, FHOD3, FIGNL1, FIRRM, FKBP11, FKBP1B, FKBP7, FKRP, FKTN, FLCN, FLG, FLG2, FLT3, FLVCR1, FLVCR2, FLYWCH1, FMO2, FN3K, FN3KRP, FNDC7, FOXE1, FOXH1, FOXM1, FOXN2, FOXP1, FOXRED1, FOXRED2, FPGT, FPGT-TNNI3K, FRA10AC1, FRAS1, FREM2, FTCD, FTSJ3, GAA, GALM, GALNT1, GALNT6, GALNT9, GAR1, GAS2L1, GASK1B, GATAD2A, GATB, GATC, GATD3, GBGT1, GBP3, GBP7, GCC2, GCDH, GCFC2, GCLM, GCOM1, GCSAM, GEN1, GET1, GFM1, GFM2, GGA1, GGCT, GGH, GHR, GHRL, GIMAP8, GKAP1, GLB1L, GLB1L3, GLIPR1, GLIPR1L2, GLIPR2, GLP2R, GLRX3, GLRX5, GLT1D1, GLYCTK, GM2A, GMPPB, GNAZ, GNB3, GNG5, GNL3L, GNLY, GNMT, GNPDA2, GNRHR, GOLGA4, GOLGA6L9, GOLGA8A, GOLGA8O, GOLIM4, GOLT1B, GOSR1, GP6, GPC2, GPNMB, GPR108, GPR135, GPR180, GPR27, GPR45, GPR83, GPRIN2, GPX2, GPX4, GRAMD1A, GREB1, GRIN2C, GRK4, GRPEL1, GSDMD, GSDME, GSTM2, GSTM3, GSTM4, GSTM5, GSTO2, GSTP1, GSTT2, GSTT2B, GSTZ1, GTF2A1L, GTF2A2, GTF2H1, GTF2H2, GTPBP10, GUCA1B, GUCY1A1, GUCY2C, GUF1, GXYLT1, GXYLT2, GYPA, GYPE, H1-2, H1-3, H4C3, H4C8, H6PD, HACE1, HADH, HAGH, HAPLN4, HAS1, HAUS4, HBP1, HBS1L, HDDC2, HDDC3, HDHD2, HEATR3, HEBP2, HELB, HELLS, HEMK2, HEXA, HEXD, HFM1, HGFAC, HHATL, HIBCH, HIGD1A, HLA-DOB, HMGCL, HMGCLL1, HMGN3, HMGXB3, HNRNPA1L2, HP, HPR, HRNR, HSD17B12, HSD17B13, HSDL1, HSPB7, HTR1D, HTR3A, HYAL3, HYI, IBA57, ICA1L, ICMT, IFI16, IFI27L2, IFIT1, IFIT5, IFNAR2-IL10RB, IFT122, IFT38, IFT46, IFT57, IFT70A, IFT80, IFT88, IGHMBP2, IGSF1, IKBIP, IL10RB, IL11RA, IL17RC, IL18R1, IL21R, IL32, IL33, IL33R, IL5, IL7, ILRUN, IMMT, IMPG2, INHA, INO80E, INPP1, INPP5B, INPP5E, INSIG2, INSM1, INTS1, INTS10, INTS13, IP6K2, IPO8, IQANK1, IQCB1, IQCN, IQGAP1, IQUB, IRAG1, ITGA3, ITGA7, ITGAV, ITGAX, ITGB1BP1, ITGB3, ITGB3BP, ITIH4, ITPA, ITPR2, ITPR3, IVD, JAK1, JAK2, JAKMIP3, JMJD7-PLA2G4B, JOSD1, JRK, KANSL1, KAT2B, KAT8, KATNAL2, KATNIP, KCNJ10, KCNK10, KCNMB4, KCNN3, KCNN4, KCNRG, KCNT1, KCTD21, KCTD7, KHNYN, KIAA0513, KIAA1614, KIF12, KIF15, KIF17, KIF20B, KIF21B, KIF3B, KIFC2, KLB, KLHDC4, KLHL24, KLKB1, KLRC2, KLRC3, KLRC4, KLRK1, KNOP1, KNSTRN, KRABD2, KRABD5, KRI1, KRR1, KYAT3, KYNU, LACC1, LACTB, LACTB2, LAMA1, LAMTOR3, LARP6, LARP7, LARS1, LARS2, LATS1, LAYN, LCA5L, LCN12, LCN15, LDAH, LDLR, LDLRAP1, LEKR1, LEMD2, LEPROT, LETM2, LGALS8, LHCGR, LIAT1, LILRA2, LINS1, LIPI, LIPT1, LMF1, LMF2, LOC441239, LONP1, LONP2, LPCAT2, LPIN1, LPIN2, LRFN5, LRIT3, LRP2BP, LRPAP1, LRPPRC, LRRC20, LRRC23, LRRC34, LRRC37A, LRRC37A2, LRRC39, LRRC43, LRRC45, LRRC61, LRRC69, LRRCC1, LRRFIP2, LRRIQ3, LRRK2, LRTM3, LSG1, LSM6, LSS, LURAP1, LURAP1L, LUZP1, LY6K, LY75, LYPD5, LYPD6, LYSMD4, LYZ, MADCAM1, MADD, MAEA, MAEL, MAGEE2, MAGI2, MAN2C1, MANEA, MAP1LC3A, MAP1LC3B, MAP2K5, MAP3K15, MAP7D3, MAPDA, MAPK12, MAPK13, MAPK3, MARCHF10, MARVELD3, MASTL, MBTPS1, MCC, MCF2L, MCFD2, MCM4, MCM8, MCM9, MCOLN3, MCPH1, MDH1B, MDN1, MED13, MED14, MED24, MED30, MED4, MEDAG, MEGF11, MEIKIN, MEIOB, MEOX2, MEPCE, MESD, MET, METTL13, METTL15, METTL18, METTL21A, METTL21C, METTL25, METTL27, METTL2B, MFF, MFGE8, MFN1, MFSD6, MGAM, MGMT, MGRN1, MIA3, MICAL1, MIIP, MINDY1, MIOS, MIS12, MISP3, MKKS, MKNK1, MKRN2, MLC1, MLH3, MMP24OS, MMS22L, MMUT, MOCOS, MON1B, MORN4, MPC2, MPHOSPH10, MPZ, MPZL3, MRE11, MRI1, MRM2, MROH6, MROH7, MROH8, MRPL10, MRPL18, MRPL19, MRPL21, MRPL24, MRPL35, MRPL39, MRPL42, MRPL43, MRPL44, MRPL48, MRPL52, MRPL53, MRPL55, MRPS22, MRPS27, MRPS31, MRPS5, MRPS7, MRS2, MRTO4, MS4A14, MSANTD3, MSH3, MSH4, MTAP, MTBP, MTCH2, MTERF4, MTFR1, MTG1, MTG2, MTHFSD, MTMR11, MTMR3, MTMR6, MTO1, MTPAP, MTR, MTRF1L, MTUS1, MUC20, MUC4, MUC6, MXRA7, MXRA8, MYADML2, MYH15, MYLK4, MYO15A, MYO6, MYOM2, MYRFL, MYSM1, MZT2A, NAA15, NAAA, NAALAD2, NADSYN1, NAGA, NAPG, NAPRT, NARF, NARS2, NAT8, NAXD, NAXE, NBAS, NBPF1, NBPF3, NCKIPSD, NCLN, NCR3LG1, NDN, NDST1, NDUFA10, NDUFA6, NDUFAF1, NDUFAF4, NDUFS1, NDUFS5, NEB, NECTIN3, NEDD4, NEK1, NEK4, NELFB, NELFCD, NEMP1, NFYC, NGLY1, NHP2, NINL, NIPSNAP2, NIPSNAP3A, NIPSNAP3B, NKAIN1, NKAIN4, NKTR, NLRC3, NLRP2, NME1, NME3, NMRAL1, NMRK1, NOC3L, NOL10, NOM1, NOMO3, NOP56, NOX4, NPEPPS, NPHP3, NPHP4, NPIPA3, NPIPB11, NPIPB12, NQO2, NSA2, NSRP1, NSUN2, NSUN6, NT5C3B, NT5DC3, NTAQ1, NUDCD2, NUDT2, NUFIP2, NUP107, NUP210L, NUP42, NUP85, NUPR2, NUSAP1, NXPE1, NYNRIN, OAF, OAS3, OAT, OBSCN, OCEL1, ODAD1, OGFOD1, OGFOD3, OLA1, OLFM2, OMA1, OPALIN, OPN1SW, OPN4, OPN5, OR2AK2, OR2D3, OR2L13, OR2L2, OR2L3, OR2L5, OR2W3, OR3A2, OR7A5, ORC5, ORMDL1, OSGEP, OSTF1, OTUD3, P2RX6, P3H3, PAAF1, PABPC1L, PACS1, PADI4, PAH, PALLD, PANK2, PAQR8, PARP11, PARP2, PARP4, PATJ, PAX8, PAXX, PCARE, PCBD1, PCDHA10, PCDHA9, PCDHB10, PCDHB8, PCDHB9, PCM1, PCNT, PCNX1, PCNX4, PCTP, PDCD2, PDCD5, PDCD6, PDCD6IP, PDCD7, PDE4C, PDE5A, PDE6B, PDE6C, PDGFRL, PDHB, PDHX, PDIA4, PDK2, PDLIM5, PEAK1, PEBP4, PEPD, PEX5, PEX6, PFAS, PFKL, PGGHG, PGM2, PGM2L1, PGS1, PHACTR4, PHC2, PHLPP2, PHPT1, PHTF1, PI16, PICK1, PIDD1, PIGL, PIGN, PIGX, PILRA, PILRB, PISD, PITPNM3, PITRM1, PIWIL2, PJA2, PKD1L1, PKD1L2, PKD2L1, PKDCC, PKDREJ, PKHD1L1, PLA2G12A, PLA2G4C, PLA2G7, PLAC8, PLAC9, PLBD1, PLCB3, PLCE1, PLCG2, PLCXD1, PLD1, PLD4, PLD6, PLEC, PLEKHA8, PLEKHM2, PLEKHS1, PLG, PLIN3, PLOD1, PLOD2, PLPP2, PLSCR4, PLXNA3, PLXND1, PM20D1, PMM2, PMS2, PNLDC1, PNMA5, PNMA8A, PNPLA2, PNRC2, POC1B, POFUT3, POGLUT3, POLDIP2, POLE, POLE2, POLI, POLM, POLQ, POLR1A, POLR2D, POLR2E, POLR2M, POLR3H, POMC, POMGNT2, POMT1, POMZP3, PPA1, PPFIA1, PPFIA2, PPIE, PPIL3, PPIL4, PPIL6, PPIP5K1, PPM1M, PPP1CB, PPP1R14B, PPP2R1B, PPP2R3C, PPP4R2, PPP6R2, PPWD1, PRB1, PRDM4, PRH1, PRIM1, PRIMPOL, PRKAB1, PRKAR1A, PRKD2, PRKRA, PRMT6, PRMT7, PROB1, PROCR, PRODH, PROS1, PRPF31, PRPH2, PRPSAP1, PRPSAP2, PRR4, PRSS37, PRSS55, PRTFDC1, PSG4, PSG5, PSG6, PSG7, PSG9, PSMB5, PSMD13, PSMD2, PSMD5, PSME3IP1, PSME4, PSMF1, PSMG1, PSPH, PSRC1, PSTK, PTCHD4, PTGR1, PTGR2, PTH1R, PTK7, PTPA, PTPN12, PTPN13, PTPN21, PTPRCAP, PTPRQ, PTPRU, PTRH1, PUDP, PUS10, PVRIG, PWP2, PWWP3A, PXK, PYROXD2, PZP, QNG1, QRICH2, QRSL1, QSER1, QSOX2, QTGAL, RAB27A, RAB36, RAB5C, RAB6C, RABEP1, RABGAP1, RABGEF1, RAD51C, RAD52, RAD9B, RAET1E, RAET1G, RAI14, RALGAPA1, RALGPS2, RANBP17, RAPGEF3, RAPGEFL1, RARRES1, RARS1, RASAL2, RAVER2, RBBP9, RBFA, RBL2, RBM34, RBM43, RBM44, RBM48, RBM6, RCBTB1, RCBTB2, RCHY1, RCVRN, RDH5, RELL2, REPIN1, RERG, RETSAT, REV3L, REXO4, RFNG, RFPL1, RFPL3, RGMB, RGR, RGS14, RHBDD1, RHBDF1, RHD, RHNO1, RHOV, RHPN2, RIBC2, RIC8A, RIF1, RING1, RINL, RIOX2, RITA1, RLBP1, RMC1, RMDN1, RMI2, RNASEL, RNF103-CHMP3, RNF123, RNF141, RNF149, RNF169, RNF212, RNF40, RNF8, RNPS1, ROMO1, ROPN1B, ROS1, RP9, RPA3, RPGRIP1L, RPL10A, RPL12, RPL27A, RPL36AL, RPL8, RPL9, RPLP0, RPLP2, RPS14, RPS17, RPS23, RPS24, RPS25, RPS26, RPS27L, RPS28, RPS3, RPS9, RPUSD3, RPUSD4, RRM1, RRN3, RRP12, RRP7A, RSAD1, RSPH10B, RSPH10B2, RTN4, RTP4, RWDD2B, RWDD3, RYK, RYR1, S100A13, SAAL1, SACK1H, SAMD15, SAR1A, SARDH, SART3, SAT2, SAXO2, SAXO6, SCAP, SCAPER, SCART1, SCFD1, SCIMP, SCN11A, SCNN1D, SCP2, SCRN2, SDHA, SDHAF1, SDHAF4, SDSL, SEC14L6, SEC16B, SEC23B, SEC61G, SELENOF, SEMA3F, SEMA4G, SEMA5B, SEMA6D, SENP2, SEPHS1, SEPTIN10, SEPTIN2, SERPINF2, SESTD1, SETD9, SETDB2, SF3B1, SF3B2, SFI1, SFTPA2, SFTPD, SFXN2, SFXN3, SFXN4, SFXN5, SGCA, SGPP2, SGSM2, SGSM3, SGTB, SH2B2, SH2D6, SH2D7, SH3BGR, SH3TC2, SHB, SHC2, SHMT1, SHPK, SIDT1, SIDT2, SIGIRR, SIGLEC11, SIGLEC16, SIRAL2, SIRPA, SIRPB1, SIRPB2, SKA3, SKIC3, SLC13A4, SLC15A2, SLC16A8, SLC17A5, SLC1A6, SLC1A7, SLC25A12, SLC25A15, SLC25A23, SLC25A24, SLC25A26, SLC25A27, SLC25A29, SLC25A34, SLC25A41, SLC25A43, SLC26A1, SLC26A8, SLC26A9, SLC27A2, SLC27A6, SLC28A2, SLC2A11, SLC2A2, SLC2A4, SLC2A8, SLC30A10, SLC30A9, SLC31A1, SLC33A1, SLC35D4, SLC35E2B, SLC35F6, SLC38A10, SLC38A8, SLC39A4, SLC40A1, SLC45A1, SLC4A11, SLC4A1AP, SLC4A8, SLC5A4, SLC5A9, SLC67A1, SLC7A9, SLC9A3, SLC9A8, SLC9C2, SLC9D1, SLCO5A1, SLFN11, SLFN12, SLFN12L, SLU7, SLX9, SMARCA4, SMC2, SMDT1, SMIM22, SMIM26, SMIM30, SMIM45, SMIM7, SMIM8, SMKR1, SMLR1, SMN1, SMPD2, SNAP29, SNAPC4, SND1, SNED1, SNF8, SNN, SNORC, SNPH, SNRNP25, SNRNP27, SNRPC, SNRPF, SNTG2, SNX16, SNX19, SNX29, SNX32, SOAT1, SOHLH1, SOHLH2, SORCS2, SP110, SPAG7, SPATA13, SPATA20, SPATA2L, SPATA7, SPIRE2, SPPL3, SPSB2, SPTBN5, SPTLC2, SRA1, SRD5A1, SRD5A3, SRM, SRP72, SRPK1, SRR, SRSF12, SRSF9, SSH2, SSR1, SSU72, ST6GALNAC2, ST7L, ST8SIA1, STAB2, STAG3, STAP2, STARD10, STARD5, STAT4, STAU1, STEAP1B, STEAP2, STEAP3, STEEP1, STIMATE, STK31, STK39, STMN4, STON1, STPG2, STRC, STX6, STXBP4, STXBP5, STYXL1, SUCLA2, SUCLG1, SUCLG2, SUCO, SUDS3, SULT1A1, SULT1A2, SUMF1, SUMF2, SUPT20H, SUPT5H, SURF1, SURF6, SUSD1, SUSD4, SVIP, SWAP70, SYCE1, SYCE1L, SYCP3, SYNE2, SYNM, SYS1, SYT14, SYT15, SYTL4, TACC2, TAF1B, TAF1C, TAMM41, TARS1, TAS2R19, TAS2R20, TAS2R31, TAS2R43, TAS2R46, TAS2R5, TAS2R50, TATDN2, TATDN3, TBC1D2, TBC1D28, TBL2, TBL3, TC2N, TCEA3, TCFL5, TCP1, TCTN2, TDO2, TDRD3, TDRD5, TDRD6, TDRD9, TEAD2, TEKT3, TELO2, TESC, TESK2, TEX15, TEX261, TEX48, TFB1M, TG, THAP12, THAP8, THBS2, THBS4, THEM4, THEM6, THNSL1, THNSL2, THUMPD3, TIE1, TIFA, TIGD6, TIMM13, TIMM23B, TIMM44, TIMM50, TIPIN, TJP3, TLCD3A, TLR1, TLR10, TLR4, TM2D3, TMA7, TMC8, TMCC2, TMCC3, TMED3, TMED4, TMED5, TMED8, TMEFF1, TMEM129, TMEM138, TMEM140, TMEM144, TMEM163, TMEM165, TMEM167B, TMEM17, TMEM175, TMEM176A, TMEM187, TMEM191C, TMEM192, TMEM216, TMEM220, TMEM255B, TMEM259, TMEM260, TMEM45A, TMEM50A, TMEM59, TMEM63A, TMEM80, TMEM8B, TMEM98, TMPRSS11A, TMPRSS11D, TMPRSS11F, TMPRSS5, TMPRSS7, TMPRSS9, TMX4, TNFAIP6, TNFRSF25, TNK1, TNKS, TNNI3K, TNS2, TOGARAM2, TOM1L2, TOMM22, TOMM34, TOMM7, TOP1MT, TOP3B, TOP6BL, TP53INP1, TP53TG3, TPGS2, TPH1, TPMT, TPPP, TPRG1L, TPRKB, TPTE2, TRAF1, TRAM2, TRAPPC12, TRAPPC13, TRAPPC4, TRAPPC6B, TREX1, TRHR, TRIM13, TRIM23, TRIM35, TRIM44, TRIM45, TRIM47, TRIM58, TRIM65, TRIM69, TRIM7, TRIOBP, TRPM7, TRPS1, TRPT1, TRPV3, TRPV6, TSFM, TSGA10, TSHR, TSPAN10, TSPAN15, TSPAN17, TSPYL5, TST, TSTD1, TTC12, TTC14, TTC21A, TTC23, TTC3, TTC32, TTC38, TTC4, TTLL1, TTLL3, TTLL5, TTLL6, TUBG1, TUBG2, TUBGCP6, TULP3, TUT4, TVP23B, TVP23C, TXN, TXNDC16, TXNL4A, TXNRD2, TYRP1, TYSND1, TYW1, TYW3, U2AF1L4, UBA52, UBE2L3, UBE2Z, UBOX5, UBXN2A, UBXN2B, UBXN4, UBXN6, UCHL3, UFSP2, UIMC1, ULBP2, ULK4, UMODL1, UPK1B, UPRT, UQCC2, UQCC6, URB1, UROS, USP13, USP14, USP15, USP22, USP36, USP40, USP53, USP8, UTP18, UTP25, VAMP1, VEPH1, VILL, VIPR2, VIRMA, VMA12, VMAC, VPS11, VPS28, VPS8, VRK1, VSIG8, VSX1, VWA3B, VWA5B2, VWA8, VWDE, WASHC2A, WASHC3, WASHC4, WBP2NL, WDR11, WDR18, WDR20, WDR25, WDR35, WDR41, WDR48, WDR5B, WDR6, WDR88, WDR97, WDSUB1, WFIKKN1, WIPF1, WLS, WNT10B, WNT2B, WRNIP1, XKR9, XRCC1, XRCC2, XRRA1, YBEY, YEATS4, YJU2, YPEL1, YTHDC2, YY1AP1, ZAP70, ZBED11, ZBED4, ZBTB25, ZBTB32, ZBTB35, ZBTB42, ZBTB7C, ZC3H7A, ZCCHC2, ZCWPW1, ZDHHC6, ZFAND1, ZFAND4, ZFP30, ZFP62, ZFP69, ZFP82, ZFTRAF1, ZFYVE16, ZFYVE19, ZGRF1, ZKSCAN3, ZKSCAN8, ZNF100, ZNF101, ZNF107, ZNF124, ZNF132, ZNF134, ZNF14, ZNF141, ZNF142, ZNF154, ZNF160, ZNF177, ZNF181, ZNF195, ZNF208, ZNF214, ZNF25, ZNF251, ZNF257, ZNF260, ZNF266, ZNF268, ZNF273, ZNF284, ZNF302, ZNF304, ZNF320, ZNF334, ZNF33B, ZNF34, ZNF391, ZNF404, ZNF407, ZNF415, ZNF417, ZNF418, ZNF419, ZNF425, ZNF429, ZNF454, ZNF467, ZNF470, ZNF471, ZNF492, ZNF501, ZNF502, ZNF514, ZNF517, ZNF528, ZNF534, ZNF559, ZNF577, ZNF585B, ZNF586, ZNF589, ZNF592, ZNF605, ZNF626, ZNF639, ZNF641, ZNF649, ZNF665, ZNF667, ZNF669, ZNF680, ZNF682, ZNF69, ZNF709, ZNF713, ZNF718, ZNF721, ZNF728, ZNF730, ZNF737, ZNF738, ZNF74, ZNF77, ZNF772, ZNF773, ZNF783, ZNF786, ZNF79, ZNF792, ZNF800, ZNF91, ZNF98, ZNF99, ZNG1A, ZNHIT6, ZP3, ZSCAN18, ZSCAN21, ZSCAN23, ZSCAN31, ZSWIM7, ZWINT, ZXDC, ZYG11B
